Paper: PMC6761115
Source: Rummagene, which extracts columns of genes from supplementary tables. Genes are given as human symbols even where the study used another organism, and not in the table's order.

Column: 41598_2019_50244_MOESM2_ESM.xlsx-Shared_proteins-Unnamed_1
Caption: We identified a total of **1**  Supplementary Dataset 1
Genes (83): C8A, LGALS3BP, F2, SLC9C2, LRG1, SERPINC1, TRAPPC6B, C3, FGB, PLG, C9, MIOS, AK9, ITIH4, ALDH18A1, CP, HPX, C4A, C8B, A1BG, MGAM, AMER3, C1QB, RETSAT, C7, KNG1, OXR1, SERPIND1, IGSF10, BDKRB1, APOH, XPO4, MAP2K2, SNX8, C6, C1QC, HP, AMBP, CRP, KRT1, C1R, IGL, C1QA, PIGR, VTN, C5, FGA, SHBG, SERPINA10, DHRS4, COPB1, KRT6A, MBL2, DPY19L1, TF, GC, FN1, TAF6, CBY3, APOA2, C4BPA, ITIH2, A2M, CFI, MYBL1, SLAMF9, CD5L, ALB, FETUB, SERPING1, AHSG, APCS, AGT, IGK, PON1, FGG, TOPAZ1, CPN2, ECM1, CFP, GSN, ITIH1, CLU

Column: 41598_2019_50244_MOESM2_ESM.xlsx-Low-risk-Unnamed_2
Caption: We identified a total of **1**  Supplementary Dataset 1
Genes (37): HBB, AADAT, EVPL, KIF19, MED13L, TLR4, DSG1, C3, GAK, RFX7, IGLL1, A2M, CAVIN1, ATF7IP, MYO5B, TSPYL6, VEPH1, TBATA, KRT5, HMMR, KIF27, RAD54L2, APOE, CWC22, TET3, ZNF318, RBP4, FAM186B, CPN1, KIF16B, IGK, MSH3, OVCH1, OSBPL3, CNTRL, SLC31A1, EPHX1

Column: 41598_2019_50244_MOESM2_ESM.xlsx-High-risk-Unnamed_2
Caption: We identified a total of **1**  Supplementary Dataset 1
Genes (39): INHBA, GOPC, BRCA2, FAM117A, C8G, ZFR2, CHAD, ACTG1, PHLDB1, CFAP53, H1-4, CCDC88A, AGO1, GIT2, MAB21L2, ZSWIM8, LRIF1, TOR1AIP2, PAXIP1, C1S, KRT18, AMY2A, TPD52L1, KRT10, KRT7, INPP5B, NID1, SAA4, DNAJC8, PEX13, PROZ, METTL3, MACF1, PIGT, VAT1, FBLN1, ANKRD16, ST18, LVRN
